Paper: PMC11982354 (part 4 of 5)
Source: Rummagene, which extracts columns of genes from supplementary tables. Genes are given as human symbols even where the study used another organism, and not in the table's order.

Column: 41418_2024_1430_MOESM2_ESM.xlsx-Supplementary_S7-Unnamed_1
Genes (860): A1CF, AADACL2, ABCA8, ACER1, ACKR1, ACOT8, ACTL6B, ACTN3, ADA2, ADAD1, ADAM7, ADAMTS5, ADCY4, ADGRE3, ADGRL4, ADM5, ADRB3, AGER, AHSG, AIM2, AKR7L, ALOX12, ALX1, ALYREF, AMH, AMT, ANGPTL2, ANKRD30B, APCS, APOBEC4, AQP1, ARHGEF25, ART4, ASB12, ASTL, ASXL3, ATP10B, ATP6V1G1, ATXN3L, AURKC, BAAT, BARHL2, BATF, BCL2L14, BCL6B, BHLHA9, BHLHE23, BHLHE40, BICRAL, BNC1, BOLL, BPIFB1, BRD4, BRINP3, BTLA, BTN1A1, BTNL3, C10orf90, C12orf71, C14orf39, C16orf78, C1QL2, C1orf185, C1orf54, C1orf87, C22orf31, C2CD4D, C2orf81, C4BPB, C8orf58, CA3, CADM3, CALB1, CALML3, CAPZA3, CARMIL2, CARTPT, CATSPERT, CCDC17, CCDC181, CCDC196, CCDC8, CCDC81, CCER1, CCL1, CCL11, CCL8, CCR5, CD1A, CD1B, CD1C, CD1E, CD200R1L, CD300E, CD300LB, CD300LD, CD33, CD40, CD48, CD5L, CD84, CD86, CDO1, CEACAM4, CEACAM8, CFAP107, CFAP141, CFAP161, CFAP44, CH25H, CHCT1, CHRNA6, CHRND, CHST2, CHST3, CIB3, CIMAP2, CIMIP2B, CLDN11, CLDN15, CLDN6, CLDN9, CLEC11A, CLEC14A, CLEC4G, CLIP4, CMTM2, CMTM5, CNGA2, CNTF, CNTNAP4, COL8A1, COX4I2, COX7A1, CPA1, CPA2, CPT1B, CPXM1, CRP, CRYGD, CSMD1, CST2, CST5, CTRL, CX3CL1, CYP11B1, CYP11B2, CYP26C1, CYP2A7, CYP2C19, CYP2D7, CYTL1, DAPP1, DAW1, DAZL, DBX1, DCANP1, DDI2, DEFB115, DEFB116, DEFB118, DEFB119, DEFB121, DEFB126, DENND2D, DES, DIO3, DLEU7, DLX6, DMRTA2, DNAH1, DNAJC5B, DNASE1L2, DNHD1, DPPA4, DRD4, DRD5, DTX3L, DUOX1, DYNLT5, DZIP1, ECEL1, ECRG4, EID3, ELF3, EMILIN1, EPGN, EPHX3, EPPIN, EPS8L1, ERMN, ERN2, ESR1, EVX1, EVX2, F13A1, F2RL3, FAIM2, FAM180B, FAM193A, FAM217A, FAM228A, FANCD2OS, FBXO39, FCAR, FCER1A, FCRL1, FCRL2, FCRL3, FCRL5, FDCSP, FERD3L, FEZF2, FGF2, FGL2, FLG, FOXA2, FOXB1, FOXB2, FOXC2, FOXE3, FOXG1, FPR1, FSHB, FSTL1, FUBP3, FUNDC2, FZD7, GAB4, GABRA3, GABRA4, GAL3ST3, GALR1, GAPDHS, GCM2, GCSAML, GDF7, GDPD3, GEMIN4, GHSR, GIP, GJC2, GJD2, GNRH1, GP2, GPR21, GPR25, GPR75, GPX6, GREM1, GRXCR1, GSC2, GSTM2, GSX1, GUCA1C, GYPA, H1-7, H2AC1, H2AC19, H2AC4, H2BC1, H2BC5, H3C3, H4C6, HAPLN4, HBD, HBG1, HBG2, HBQ1, HEPN1, HMGCL, HMX2, HORMAD2, HOXA1, HOXA2, HOXA4, HOXA5, HOXA6, HOXA9, HOXD10, HOXD12, HOXD13, HOXD9, HSF5, HSPB2, HSPB6, HSPB9, HTR1B, HTR2B, IAPP, ICAM4, IFFO1, IFI16, IFNA8, IGSF11, IHO1, IL18, IL18R1, IL20, IRX1, ISLR, ITGAM, ITK, ITPRIPL1, IVL, IZUMO2, JAK3, JPH4, JSRP1, KCNAB3, KCNE3, KCNJ8, KCNK7, KIF2B, KIF4B, KIR2DL4, KIR3DL1, KIRREL3, KLHDC7B, KLHL1, KLHL33, KLK2, KRT19, KRTAP13-1, KRTAP13-2, KRTAP13-4, KRTAP15-1, KRTAP19-2, KRTAP19-4, KRTAP20-4, KRTAP21-1, KRTAP23-1, KRTAP5-5, KRTAP7-1, KRTAP8-1, L1TD1, LAIR1, LCE1A, LCE2A, LCE3D, LCE3E, LCE4A, LCE5A, LCP2, LDB2, LDHAL6A, LEAP2, LEFTY2, LELP1, LGALS13, LHX2, LHX3, LHX8, LILRA1, LILRA2, LILRA4, LILRB1, LILRB2, LILRB4, LILRB5, LPA, LRFN1, LRIT2, LRRC30, LRRC31, LTC4S, LTK, LVRN, MAB21L3, MAFG, MAN2B1, MARCO, MAS1L, MAST1, MAZ, MEI1, MKRN3, MMP23B, MMP26, MNDA, MPEG1, MRGPRX4, MROH9, MS4A6A, MSMP, MSS51, MT1E, MUC13, MUSTN1, MYCT1, MYF5, MYH1, MYH13, MYH4, NAALADL1, NAP1L2, NEFH, NEFM, NETO1, NEUROD6, NFIX, NHERF1, NISCH, NKAPL, NKX2-1, NKX2-4, NKX2-6, NKX6-2, NLRP10, NLRP13, NLRP3, NLRP8, NMBR, NNAT, NPHS2, NPL, NPR2, NPY, NR2E1, NRAS, NSG2, NTM, NXPE2, OLIG2, ONECUT2, OOEP, OPCML, OR10A4, OR10A5, OR10AG1, OR10C1, OR10G4, OR10G9, OR10J1, OR10J5, OR10K2, OR10S1, OR10T2, OR10V1, OR10W1, OR10X1, OR10Z1, OR11A1, OR11H6, OR12D2, OR13F1, OR13J1, OR14C36, OR14I1, OR14J1, OR1A1, OR1A2, OR1B1, OR1C1, OR1E1, OR1E2, OR1G1, OR2A12, OR2A2, OR2AK2, OR2C3, OR2D2, OR2G6, OR2H1, OR2K2, OR2L3, OR2M2, OR2M3, OR2M4, OR2M5, OR2T11, OR2T33, OR2T34, OR2T4, OR2T6, OR2W1, OR2W3, OR2Z1, OR3A1, OR3A2, OR3A3, OR4A15, OR4A16, OR4C15, OR4C16, OR4C6, OR4D11, OR4D2, OR4D5, OR4F15, OR4F5, OR4F6, OR4K2, OR4N5, OR4X1, OR4X2, OR51A2, OR51A7, OR51B2, OR51B4, OR51B6, OR51E1, OR51E2, OR51F2, OR51G2, OR51L1, OR51M1, OR51S1, OR51T1, OR51V1, OR52A1, OR52B2, OR52E2, OR52E4, OR52I2, OR52J3, OR52K2, OR52L1, OR52M1, OR52N2, OR52R1, OR56A1, OR56A3, OR56A5, OR5A1, OR5AR1, OR5B12, OR5B17, OR5B2, OR5D13, OR5D14, OR5D16, OR5H1, OR5H15, OR5H6, OR5L1, OR5L2, OR5M10, OR5P2, OR5P3, OR5T1, OR5T2, OR5V1, OR6K2, OR6K3, OR6N1, OR6P1, OR6Q1, OR6T1, OR6Y1, OR7A17, OR7D4, OR7G2, OR8A1, OR8B2, OR8B4, OR8B8, OR8D2, OR8H3, OR8J1, OR8K5, OR9A4, OTP, OVCH2, OXT, PABPC3, PABPC5, PALM2AKAP2, PAPOLB, PARP15, PATE1, PATE2, PATE3, PAX1, PAX4, PCDH8, PCDHA1, PCDHA2, PCDHA6, PCDHB15, PCDHB3, PCDHB4, PCDHB5, PCDHGA4, PCDHGA5, PCDHGB4, PDC, PDLIM4, PDPN, PDYN, PENK, PFN3, PGAM4, PGAP1, PGLYRP2, PGLYRP4, PHOX2A, PHYHD1, PIK3C2A, PIK3R6, PIP, PITX2, PLA2G4A, PLA2G4C, PLEKHA4, PLIN4, PLTP, PM20D1, PNLIPRP3, POLR2L, POPDC2, POU3F3, POU4F1, POU4F2, PPP1R17, PPP1R2C, PPP1R42, PRAC1, PRAMEF11, PRAMEF12, PRB2, PRB3, PRDM14, PRG3, PRKG2, PRLHR, PRM2, PRR23A, PRR23B, PRR23C, PRR27, PRRC2B, PRRT1, PRSS1, PRSS50, PRSS55, PSG8, PSKH2, PSMD4, PTF1A, PTGDR, PTGDS, PTN, PYHIN1, QRFPR, RAB24, RABGGTB, RANBP10, RARRES2, RASIP1, RASL10A, RBM26, RBMXL3, RBPJL, RCN3, RDH5, REG1A, REG1B, REG3A, RERG, RERGL, RETNLB, RFLNB, RGS9BP, RIMBP2, RIT2, RNASE2, RNASE3, RNF32, ROPN1, RRAD, RS1, RSPH9, RTP4, S100A5, S100A8, S100P, SAE1, SALL3, SCG2, SCGB1D1, SCN10A, SCN11A, SCRG1, SEC31B, SEMG1, SERPINB11, SERPINB2, SIGLEC12, SIGLEC14, SIGLEC5, SIGLEC6, SIGLEC7, SIGLEC8, SIGLEC9, SIGLECL1, SIM1, SIRPB1, SIRPB2, SIRPD, SIRPG, SIX6, SLAMF7, SLC10A2, SLC12A4, SLC18A3, SLC22A2, SLC25A2, SLC25A25, SLC25A33, SLC25A34, SLC26A1, SLC2A14, SLC2A2, SLC30A10, SLC32A1, SLC35F4, SLC36A2, SLC5A7, SLC7A4, SLCO1B1, SLITRK2, SLPI, SLX9, SMC4, SMCP, SMIM43, SMYD4, SNAI2, SNCA, SNX32, SOX1, SOX10, SOX17, SP5, SPACA7, SPAG6, SPANXA2, SPATA12, SPATA19, SPATS1, SPHK2, SPIN2A, SPINK5, SPRED3, SPRR1A, SPRR1B, SPRR2A, SPRR2B, SPRR2D, SPRR2G, SPZ1, SSTR4, STAG3, STAT5A, STMN2, SULT1C3, SVOP, SYCN, SYCP1, TAFA3, TAGLN, TAGLN3, TAL2, TAMALIN, TAS2R9, TBC1D21, TBPL2, TBX15, TBXT, TCF23, TCL1A, TCN1, TDRD1, TDRD6, TECRL, TEKTL1, TEX13A, TEX35, TF, TFF1, TIE1, TIGIT, TINAG, TLX2, TLX3, TMEM132B, TMEM213, TMEM225, TMEM273, TMEM278, TMEM88, TMEM95, TMOD4, TMPRSS12, TMPRSS5, TMT1A, TNF, TNFRSF10D, TNFSF8, TOR4A, TOX2, TP53AIP1, TP73, TRAT1, TRH, TRIM71, TSKS, TSPAN10, TSPYL6, TSSK2, TSSK6, TTLL10, TULP1, TYRP1, UBD, UCHL5, UCKL1, UCN, UNCX, UTF1, VENTX, VN1R4, VPREB1, VSTM1, VSTM2B, VSX1, WDR97, WFDC6, WNK4, WT1, XRCC3, YIPF7, ZC3H12A, ZCWPW2, ZFP42, ZG16B, ZIC1, ZIC4, ZIC5, ZNF106, ZNF132, ZNF154, ZNF177, ZNF208, ZNF217, ZNF232, ZNF254, ZNF285, ZNF300, ZNF473, ZNF479, ZNF550, ZNF560, ZNF572, ZNF80, ZNRF4, ZP4, ZSCAN30, ZSCAN5A

Column: 41418_2024_1430_MOESM2_ESM.xlsx-Supplementary_S8-Unnamed_1
Genes (83): AFP, ALDH3A1, AMT, ANGPTL7, ANO1, ANXA1, AQP1, ASPRV1, BNC1, C1QL2, C1QTNF4, C22orf31, CA3, CALML3, CCDC8, CHADL, CHST3, CLDN11, CLDN19, CLDN20, CMTM5, COL7A1, COX8C, CPA1, CYTL1, DSC3, FAM181A, FZD7, GABRA4, GALR1, GFAP, GJC2, GPR62, GSTM2, HAPLN4, HOXA2, HOXA3, HOXA4, HOXA5, HOXA6, HOXA9, HOXD10, HOXD9, HSPB2, IL11RA, IL17B, IRX1, ITGB4, ITPRIPL1, KCNK7, KCTD4, KRT5, MAB21L2, NKAPL, NNAT, NRIP2, OR2A1, PDGFA, PDLIM4, PHYHD1, PRSS3, QRFPR, RASL10A, RAX2, RGN, RNASE7, SACK1F, SCGB3A1, SLC26A3, SLC5A1, SOX10, STAT5A, SYT8, TAGLN, TF, TMEM278, TMPRSS12, TNFRSF10D, TP53AIP1, TRIM29, TULP1, UCN2, ZNF154

Column: 41418_2024_1430_MOESM2_ESM.xlsx-Supplementary_S8-Unnamed_7
Genes (80): ADAMTS4, AKR7L, ATF5, BIRC5, C1orf54, C20orf144, CACNG1, CARTPT, CDT1, CILP2, CLDN6, COL10A1, CYP2A6, DDI2, DES, DLEU7, DMRTA2, DTL, EXD1, FOXD4L3, FOXS1, FSCB, GREM1, GSDMA, HOXB5, HOXB6, HOXD12, HSD17B6, INA, INSL3, ITGAM, KIF20A, KLHL1, LCN12, LEFTY2, MMP14, NACC1, NETO1, NFAM1, NKAIN1, NR2E1, OR2K2, ORM1, PAX1, PCDHAC1, PDIA2, PGLYRP2, PMCH, POU4F1, POU4F2, PPP1R16A, PTGIR, RCN3, RLBP1, RMI1, SIM1, SLC17A9, SLC2A14, SLC30A8, SLC5A7, SNAP91, SP5, SPANXA2, STMN2, SYCP1, TCL1A, TERT, TIMP1, TKTL2, TNFAIP2, TNFRSF6B, TRH, TRIM71, TUBA3D, TUBA3E, TUBG1, TYRP1, WT1, ZIC1, ZIC5

Column: 41418_2024_1430_MOESM2_ESM.xlsx-Supplementary_S8-Unnamed_13
Genes (40): AADACL2, ABCA8, ANKRD35, ASB12, ASTL, ASXL3, C10orf90, CADM3, CASP12, CCT8L2, ETV5, GOLGA8F, GPR32, GYPA, HBG1, MGP, OR10G4, OR10G9, OR2A7, OR2AK2, OR2L2, OR2L3, OR2M2, OR2M3, OR2M4, OR2M5, OR4F6, OR4N4, OR52A1, OR5P2, OR5P3, OR9A4, OVCH2, PLA2G1B, PRB2, PTN, RIMBP2, RPL34, SERPINB12, TP53TG3B

Column: 41418_2024_1430_MOESM2_ESM.xlsx-Supplementary_S8-Unnamed_19
Genes (152): ADAM7, ADAMTS6, AIM2, AP1S2, APOBEC3B, APOBEC4, ARHGAP11A, ASPM, ATP10B, BCL2L14, BTLA, C19orf33, CALB1, CCL11, CCL8, CCNA2, CCRL2, CD1A, CD1E, CD300E, CD300LB, CD33, CD48, CD84, CD86, CDKN2B, CHRNA6, CIB3, CNGA2, COL22A1, CRIP1, CST5, CST9, CYP2C19, DNAJC22, DNAJC5B, DPPA4, DRC10, EYA1, F13A1, F5, FCAR, FCRL1, FCRL2, FCRL3, FCRL5, FLG, GABRA3, GBP4, GOLT1A, GRB7, HMMR, HOXC10, ID2, IFIT1, IFIT2, IL20, ITK, IVL, KIF18A, KIR2DL3, KIR2DL4, KIR2DS4, KIR3DL1, KLK2, KMO, KRT19, LAIR1, LCP2, LILRA2, LILRA4, LILRB1, LILRB4, LMO3, LRRC31, MAD2L1, MKRN3, MMP10, MNDA, MS4A6A, MYH1, NANS, NTM, NTS, OASL, OPCML, OR2J3, OR51E1, OR52E8, OR52K2, OR52L1, OR52N1, OR56A1, OR56A3, PAH, PATE2, PLEKHF2, POTEG, PRSS1, PSG5, PYHIN1, RAD54L, RAET1L, RNASE2, RND1, RPH3A, S100A7, S100A8, S100P, SAMD1, SCG2, SCN10A, SEMG1, SERPINB2, SERPINB3, SERPINB4, SERPINB7, SH3BGRL, SIGLEC14, SIGLEC5, SIGLEC8, SIGLEC9, SIRPB1, SIRPB2, SIRPD, SIRPG, SLC16A6, SLC20A1, SMC4, SPATA12, SPRR1A, SPTA1, SPZ1, STC1, SVOP, SYT4, TAGLN2, TEKT1, TFF1, TIGIT, TNFSF8, TOP2A, TPX2, TRAT1, UBD, UBE2T, UGT2B11, YWHAZ, ZNF217, ZNF552, ZNF80, ZWINT

Column: 41418_2024_1430_MOESM2_ESM.xlsx-Supplementary_S9-Unnamed_1
Genes (252): ACADL, ACTG2, ACVRL1, ADAMTS5, ADCY4, ADH4, ADRB1, ADRB2, ADRB3, AKAP19, ALDOC, ANGPTL1, ANGPTL2, ANKRD53, AQP1, ARHGAP20, ART4, ASXL3, AVPR1A, BHMT2, BNC1, BTN1A1, C11orf87, C11orf91, C1orf185, CA3, CAV2, CBLN1, CBLN4, CCDC8, CD200, CD248, CD34, CDH5, CDKL2, CDO1, CGB7, CH25H, CHCT1, CHST3, CIDEA, CIMIP2B, CLDN11, CLDN5, CLEC14A, CLIP4, CMTM5, CNRIP1, COL14A1, COX7A1, CPA1, CPA2, CPNE8, CRYAB, CX3CL1, CYGB, CYP1A1, CYTL1, CYYR1, DBX2, DDR2, DES, DKK3, DUSP6, ECSCR, EDN3, ELOVL3, EMILIN2, EMX2, ENPP2, FAM162B, FAM180B, FAM43A, FBXO40, FEZF2, FGD4, FGF2, FGL2, FMO2, FOXB2, FRMD3, FXYD1, FZD7, G0S2, GABRA4, GALR1, GAS1, GIPC2, GNG11, GOLGA8A, GPBAR1, GPR149, GPR75, GPRASP1, GPX3, GRIA4, GSTM2, GSTM5, GYPC, HAAO, HBM, HIF3A, HORMAD2, HOXA2, HOXA4, HOXA5, HOXA6, HOXA9, HSPB2, HSPB6, HYAL1, ICAM2, ID4, IGFBP6, IRAK3, IRX1, ITPRIPL1, JPH4, KCNA1, KCNA4, KCNJ8, KCNS1, KCTD12, KCTD14, KL, KLF14, KLF9, KLHL33, LAMA4, LEP, LMOD1, LRFN5, LRP4, LRRC34, LRRN3, LRRN4CL, LRRTM2, LVRN, MAB21L1, MEOX1, MEOX2, MFAP4, MME, MMP27, MPZ, MT1M, MXRA7, MYL9, NAALAD2, NAALADL1, NEXN, NKAPL, NNAT, NPR2, NR5A2, NRIP2, NRN1, NT5E, P2RX6, PAMR1, PAPOLB, PAQR9, PAX3, PCDHB15, PCDHB4, PDK4, PDLIM4, PENK, PER1, PF4V1, PHYHIPL, PLA2G5, PLAC9, PLIN4, PLSCR4, PLTP, PM20D1, POPDC1, POU3F3, PPP1R14A, PTCHD3, PTF1A, PTGFR, PTGS2, PTX3, RARRES2, RASIP1, RASL10A, RDH5, RECK, RGS2, ROBO3, S100A4, S1PR1, SCGB3A1, SCN3B, SERPING1, SH3D19, SHISA3, SIM1, SLC25A25, SLC25A34, SLC27A6, SLITRK3, SNCA, SOD3, SOSTDC1, SOX10, SOX17, SPARCL1, SPRY1, SPRY2, SSTR1, STAC2, STAT5A, TAC1, TACC1, TAGLN, TAL1, TBX15, TBX18, TCF15, TDRD10, TF, THSD1, TIE1, TM4SF18, TMEM196, TMEM213, TMEM220, TMEM88, TMT1A, TNFRSF10D, TNS1, TP53AIP1, TRPC6, TSKS, TTC28, TTLL10, TTPA, TUBB6, TWIST1, USHBP1, USP44, VGLL2, VIM, YPEL4, ZDBF2, ZNF502, ZNF662, ZNF677, ZSWIM2

Column: 41418_2024_1430_MOESM2_ESM.xlsx-Supplementary_S9-Unnamed_7
Genes (269): ACTA1, ACTL6B, ADAMTS20, AKR7L, AMH, ANKRD30B, ARL9, ASCL1, BARHL1, BARHL2, BARX1, BOLL, C10orf53, C12orf42, C1QL1, C2CD4D, C2orf81, C4B, C7orf57, CALCA, CALY, CARTPT, CCDC74B, CCK, CDK5R2, CDKN2A, CDX2, CFAP141, CFHR4, CHAD, CHAT, CHGB, CHRND, CLDN6, CLDN9, CLEC11A, COCH, COL11A1, COL3A1, COL5A2, CR1L, CRYBA2, CYB561D2, CYP2A7, DKK1, DLX1, DLX6, DMRT1, DMRTA2, DNASE1L2, DRD4, DYDC1, EGR4, ELAVL2, EMX1, EN2, EOMES, EPO, EPS8L1, EPSTI1, ESX1, EVX1, F2RL2, FAIM2, FEZF1, FGF4, FGF5, FOXA2, FOXD1, FOXD3, FOXE3, FOXG1, FOXI3, FSD1, GABRA1, GABRG2, GAD1, GALR2, GALR3, GAPDHS, GATA4, GBP5, GBX2, GDAP1L1, GHSR, GPR6, GRIA2, GSC2, GSTA2, HAND1, HCRTR2, HELT, HES2, HMSD, HMX2, HMX3, HOXB13, HOXB9, HOXC12, HOXC13, HOXC4, HOXD12, HOXD13, HPCA, HPDL, HTR1A, IL4I1, ILDR2, INA, INSM1, INSM2, ISL2, ITPKA, JSRP1, KCNC2, KIRREL2, KISS1R, KLHDC7B, KLHL1, KLHL34, KREMEN2, KRT3, LBX1, LCTL, LHFPL4, LHX1, LHX2, LHX3, LHX5, LHX8, LHX9, LIMD2, LRFN1, LRRC10B, LY6H, MAST1, MKX, MMP9, MNX1, MT3, MYOD1, NEFH, NEFL, NETO1, NEUROD1, NEUROG3, NKX1-2, NKX2-1, NKX2-2, NKX2-3, NKX2-5, NKX3-2, NKX6-1, NPBWR1, NPY, NTSR1, NXPH1, OLFM3, OLIG1, OLIG2, OLIG3, ONECUT1, ONECUT2, OR13J1, OTOP1, OTP, OTX1, OTX2, PAQR6, PAX1, PAX2, PAX6, PAX7, PAX9, PCDH10, PCDH17, PCDH8, PCDHA12, PCSK1, PDX1, PGLYRP2, PHOX2B, PITX1, PLAU, POU3F2, POU4F1, PRDM12, PRDM13, PSD, PSKH2, PTH2, RAX, RBPJL, RCN3, RGS9BP, RIPPLY2, RSPO2, RSPO4, RUSC1, RXFP3, SALL3, SCRT1, SCRT2, SEZ6L2, SHH, SIM2, SIX3, SIX6, SLC10A4, SLC18A3, SLC2A14, SLC30A10, SLC32A1, SLC35D3, SLC6A15, SLC6A5, SLITRK1, SMIM43, SOX11, SOX14, SP5, SP8, SPAG6, SPIB, SPRED3, SRD5A2, STXBP5L, SYNGR3, SYT10, TACR3, TAGLN3, TBR1, TBX20, TCL1A, TIGD3, TLX1, TLX2, TLX3, TMC4, TMEFF1, TMEM179, TMPRSS6, TNFSF13B, TNNI3, TRH, TRIM71, TUBA4B, TUBB8, UCN, UGT2B4, UGT3A2, ULBP2, VAX1, VCAN, VGF, VSTM2A, VSTM2B, WNK4, WNT3A, WT1, ZAR1, ZDHHC22, ZFP42, ZIC1, ZIC2, ZIC4, ZIC5, ZNF560, ZSCAN1

Column: 41418_2024_1430_MOESM2_ESM.xlsx-Supplementary_S9-Unnamed_13
Genes (186): AADAC, AADACL2, AADACL3, ABCA10, ABCA8, ABCC6, ADCYAP1R1, ADIPOQ, AHSP, ALDH1A1, APOB, ARMS2, ASB5, ATP13A4, ATP13A5, BBOX1, BEND2, BTNL2, BTNL3, C10orf71, C10orf90, C16orf78, C16orf82, C4BPA, C6, CADM3, CAPZA3, CCL13, CCL16, CDH13, CEACAM20, CEACAM8, CLCA1, CLDN8, CMA1, CNTNAP3, COL6A6, CREB5, CRYBG3, CSN1S1, CTXN3, CUBN, CX3CR1, CYP1A2, CYP7A1, DEFB118, DGKB, DGKI, DLGAP2, DPP6, DPRX, DUXA, EDA2R, F13A1, FABP9, FAM170B, FCER1A, FGF16, FOXP2, G6PC1, GAB4, GIMAP1, GKN1, GLP2R, GLT1D1, GPLD1, GPR142, GPR15, GREM2, GYS2, HBB, HRNR, IFNA8, IL33, ITIH2, ITLN1, KCNJ16, KCNMB1, KIAA0408, KLK2, KLK3, KLRF1, KRT74, KRTAP13-4, LDB2, LILRB5, LIPJ, LPA, LYLDT1, MARCO, MAS1, MAS1L, MASP1, MRGPRX3, MRGPRX4, MUC15, MYCT1, MYH1, MYH2, MYO7B, MYOM2, NAP1L2, NDN, NKAIN2, NLRP13, OR10A3, OR10A6, OR1E1, OR2A12, OR2B11, OR2L3, OR2T4, OR2T6, OR4D6, OR51E1, OR5P2, OR5P3, OR6C70, OR7C1, OTC, OVCH1, OVCH2, PACRG, PAPPA2, PCSK5, PGM5, PIWIL4, PLA2G2A, PLA2G4A, PLCZ1, PMP2, PPBP, PRDM16, PRG2, PRG4, PRKCA, PRRG3, PTN, RBMS3, RCAN2, RCVRN, RERGL, SCN11A, SCN3A, SCN5A, SCN7A, SEL1L2, SELE, SEMA3D, SFTPA1, SLC16A7, SLC22A12, SLC29A4, SLC36A2, SLC4A1, SLC5A4, SLC9A9, SLCO1A2, SNTG2, SPATA22, SPRR2B, SPRR2F, SPTA1, STON1-GTF2A1L, STS, STX19, SULT1C3, SYCE1, THRSP, THSD7B, TKTL1, TMEM132C, TMPRSS11F, TPO, TPPP2, TRDN, TRHDE, TSHB, UNC13C, USP6, WSCD1, XAGE3, XDH, ZC3H12B, ZNF423, ZSCAN4

Column: 41418_2024_1430_MOESM2_ESM.xlsx-Supplementary_S9-Unnamed_19
Genes (302): ADAD1, ADAM7, AGBL1, AGR2, AGR3, AHSG, AIM2, AKR7A3, ALPP, AMTN, ANKRD22, ANXA9, APBA2, APOBEC1, APOBEC3A, APOBEC4, APOH, ART1, ASB15, ASTL, ATP2B3, BATF, BCAS1, BNIPL, BST2, C4orf51, C6orf118, C7orf33, CACNA1E, CACNG5, CALML5, CAMP, CAPN8, CAPN9, CASP14, CCL1, CCL11, CCL7, CCR3, CD1A, CD1B, CD80, CFAP107, CHRNA6, CIB3, CLEC2A, CLEC5A, CLEC7A, CNGA2, COL8A1, COL9A1, COX7B2, CSAG1, CST1, CST2, CST5, CTLA4, CTSE, CXCL17, CXCR3, CYP4F2, DAZL, DBF4, DCAF4L2, DCAF8L1, DCAF8L2, DDX53, DEFB126, DHRS2, DNAJC5B, DPPA2, DRGX, DSPP, EPGN, ERMN, ESR1, FAM163B, FAM177B, FAM47A, FCRL1, FCRL2, FCRL3, FCRL4, FGB, FGG, FMR1NB, FTHL17, GABRA3, GABRR3, GAGE1, GIP, GNAT3, GNGT1, GP2, GPR141, GSDMC, GTSF1, GUCY2F, GZMK, HAO1, HGD, HHIPL2, HHLA1, HLA-DQA2, HPX, HTN1, IAPP, IFI44, IFNG, IGFL3, IL18, IL20, IL21, INHBA, ISX, IVL, IYD, KCNK16, KCNQ2, KIF4B, KIR2DL4, KIR3DL3, KLK15, KNG1, KPLCE, KPNA7, KPRP, KRT1, KRT18, KRT19, KRT2, KRT24, KRT37, KRT6A, KRT75, KRT8, KRTAP21-2, KRTAP3-1, KRTAP4-1, LAIR2, LCE1A, LCE2A, LCE3D, LEMD1, LRRC31, LRRIQ4, LRTM1, LTA, MAGEA1, MAGEA10, MAGEA12, MAGEA4, MAGEB1, MAGEB10, MAGEB18, MAGEB6, MAGEC1, MAGEC2, MAZ, MC5R, MEPE, MKRN3, MMP1, MMP10, MMP13, MMP26, MMP8, MUC1, MUC13, MYH13, MYT1, MYT1L, NAT1, NHERF1, NLRP2, NLRP7, NTMT2, OBP2A, OBP2B, OLR1, OR14A16, OR1C1, OR2AG1, OR2K2, OR4C11, OR51M1, OR52E4, OR52E8, OR56A1, OR56A3, OR56A4, OR6A2, OR6K3, OR8A1, OR8D1, OR9A4, P2RY10, PAEP, PAGE1, PANX3, PGLYRP3, PGLYRP4, PLA2G10, PLA2G4F, PLAC1, PLEKHF2, PNLIP, PNLIPRP1, POTEE, PPEF1, PRAMEF12, PRB2, PRB3, PRB4, PRR15L, PRSS1, PSAPL1, PSCA, PSG9, PTPRN2, REG1A, RETNLB, RGSL1, RNASE10, RNASE2, ROS1, RPTN, S100A14, S100A8, S100A9, S100P, SAGE1, SCG2, SCGB1D4, SEMG1, SEMG2, SERPINB10, SERPINB7, SIAH2, SIRPG, SLC17A4, SLC18A1, SLC1A6, SLC22A10, SLC24A5, SLC26A9, SLC5A12, SLCO1B3, SLN, SMC4, SMPX, SNTN, SOHLH1, SPATA12, SPDEF, SPRR1A, SPRR1B, SPRR2D, SPRR4, SPZ1, SSX3, STRA8, SVOP, SYCP2, SYNGR2, TAL2, TAS2R1, TAS2R13, TCHHL1, TDRD1, TEKT5, TEX15, TFF1, TFF3, THPO, TIGIT, TMEM132D, TNFRSF9, TNFSF4, TRAT1, TREML4, TRIML2, TSTD1, TUBA3C, TYR, TYRP1, UBD, UGT1A10, UGT1A6, UNC93A, VAMP8, VCX, WFDC13, WFDC6, XBP1, ZBED2, ZBP1, ZG16B, ZNF679, ZNF716, ZNF80, ZP4

Column: 41418_2024_1430_MOESM2_ESM.xlsx-Supplementary_S10-Unnamed_1
Genes (33): AQP1, BNC1, CA3, CCDC8, CHST3, CLDN11, CMTM5, CPA1, CYTL1, FZD7, GABRA4, GALR1, GSTM2, HOXA2, HOXA4, HOXA5, HOXA6, HOXA9, HSPB2, IRX1, ITPRIPL1, NKAPL, NNAT, NRIP2, PDLIM4, RASL10A, SCGB3A1, SOX10, STAT5A, TAGLN, TF, TNFRSF10D, TP53AIP1

Column: 41418_2024_1430_MOESM2_ESM.xlsx-Supplementary_S15-Unnamed_3; 41418_2024_1430_MOESM2_ESM.xlsx-Supplementary_S15-Unnamed_4
Genes (141): ABCA10, ABCA8, ABCB5, ACKR1, ACTG2, ADAM33, ADH1B, ADIPOQ, ALDH1L1, ALX4, AQP7, B3GALT1, BRINP2, C14orf180, C4BPA, C6, C7, CA4, CADM3, CALN1, CAVIN2, CCL14, CD300LG, CDH22, CHGA, CHGB, CHRDL1, CHRNA9, CIDEA, CIDEC, CLCA4, CLDN11, CLDN19, CLXN, CMA1, CNN1, COL14A1, COL17A1, CPA6, CPB1, CYP2A6, DBX2, DCT, ECRG4, EDAR, EDN3, EMILIN3, FABP4, FAM3D, FCER2, FCRL1, FCRLB, FREM1, GFAP, GLYAT, GPD1, GPR26, GREM2, GRIA1, GRIA4, HEPACAM, HIF3A, HOXA2, HOXA3, HOXA4, HOXA5, HOXA6, HOXA7, HOXA9, HPSE2, HSD17B13, HTR2A, IGFN1, IL17B, IL33, INSYN2A, INSYN2B, KCNA1, KCNJ16, KCNS2, LCN6, LEFTY2, LEP, MAP1LC3C, MASP1, MEOX1, MEOX2, MFAP4, MMRN1, MRAP, MRGPRX3, MYH11, MYL7, NCAM1, NEFL, NGFR, NSG1, NSG2, OLFM4, OVCH2, PAK5, PCK1, PDE1C, PENK, PEX5L, PLCXD3, PLIN1, PLIN4, PTN, PTPRZ1, PXDNL, RELN, RNASE7, RTBDN, RUNDC3A, SCARA5, SCN2B, SEZ6L, SLC16A12, SLC22A11, SLC7A3, SLIT1, SMYD1, SPMIP8, ST8SIA2, SYNPO2L, TAC1, TCEAL5, TMEM100, TMEM132C, TNMD, TP63, TRABD2B, TRARG1, TRH, TSHZ2, TSLP, VEGFD, WDR72, WIF1, WT1

Column: 41418_2024_1430_MOESM2_ESM.xlsx-Supplementary_S19-Unnamed_2
Genes (1376): A4GALT, AASDH, ABCA1, ABCA12, ABCA6, ABCC2, ABCC3, ABCG1, ABLIM2, ACACB, ACAN, ACBD6, ACCS, ACE, ACKR1, ACKR3, ACMSD, ACO1, ACP5, ACP6, ACTG2, ACTL8, ACVR2A, ADAM15, ADAMTS15, ADAMTS3, ADAMTS4, ADAR, ADARB1, ADCY7, ADGRE5, ADGRF4, ADHFE1, ADORA1, AFAP1L2, AFF2, AGAP1, AGMO, AGPAT4, AGT, AKR1B10, AKR1C1, AKR1C2, ALAD, ALDH1A3, ALDH1L1, ALDH3A1, ALDH3A2, ALDH5A1, ALDH9A1, ALDOC, ALKAL2, ALOX15B, ALPL, ALX4, AMBP, AMOT, ANG, ANGPT1, ANGPTL7, ANKAR, ANKH, ANKRD10, ANKRD33B, ANKZF1, ANO7, ANO9, ANTXR1, ANXA6, ANXA8L1, ANXA9, APBB1IP, APBB3, APCDD1L, APH1A, APLN, APOA1, APOA5, APOC1, APOC3, APOD, APOE, APOL3, APOL4, AQP1, ARAP1, ARAP2, ARAP3, ARGLU1, ARHGAP15, ARHGAP24, ARHGAP28, ARHGAP42, ARHGAP45, ARHGAP6, ARHGEF16, ARHGEF6, ARHGEF7, ARID4B, ARL6IP5, ARNT, ARPIN, ARRB1, ARSI, ARV1, ASB14, ASH1L, ASPH, ASS1, ATAD2B, ATG9A, ATP1A2, ATP5MC3, ATRAID, AUP1, AUTS2, AZGP1, B2M, B4GALNT4, B4GAT1, BAALC, BASP1, BAZ2B, BBS4, BCHE, BCL11A, BCL11B, BCL2A1, BCL2L11, BCL9, BDKRB2, BGN, BIN1, BIVM, BMAL1, BMF, BNIP3, BPNT1, BRINP2, BST2, BTG2, C10orf90, C11orf87, C14orf132, C1GALT1C1, C1QTNF6, C1R, C1RL, C1S, C1orf116, C1orf54, C2CD2, C2orf92, C3, C4A, C4B, C5AR2, C5orf15, C5orf46, C6, C7, CA12, CA14, CA4, CA6, CA8, CA9, CAB39L, CACNA1H, CACNB3, CADM3, CALCRL, CAMK2A, CAMKK1, CAMLG, CAPG, CAPN14, CAPS, CARD11, CARD16, CARD6, CARF, CASP1, CASP10, CASP14, CATSPER2, CAVIN2, CBX8, CCDC102B, CCDC120, CCDC127, CCDC152, CCDC181, CCDC69, CCL28, CCN5, CCNL2, CCNT2, CD109, CD14, CD164L2, CD1D, CD46, CD52, CD7, CD74, CDC42BPG, CDH10, CDH3, CDH8, CDON, CEBPA, CERS2, CERS6, CES4A, CFAP36, CFAP99, CFB, CFI, CFLAR, CGREF1, CHCHD5, CHI3L1, CHI3L2, CHRM3, CHRNB2, CIART, CIDEC, CIITA, CILP, CISH, CKMT1A, CKMT1B, CLCA2, CLCN1, CLDN23, CLEC11A, CLIP3, CLK1, CLMN, CLPX, CLSTN3, CLU, CLYBL, CNNM4, CNOT8, CNR1, CNTN3, CNTNAP1, CNTNAP2, CNTNAP3C, COA5, COL15A1, COL17A1, COL18A1, COL1A1, COL1A2, COL28A1, COL4A4, COL5A3, COL6A1, COL6A2, COL7A1, COL9A2, COLEC12, COPS2, COQ8A, COX5B, CPE, CRABP2, CRACDL, CREB3L4, CREG1, CRISPLD1, CRMP1, CRY2, CRYGN, CRYZ, CRYZL1, CSAD, CSF1, CSF1R, CSF3R, CSNK1A1, CTC1, CTDSP1, CTNNA1, CTSB, CTSF, CUL4B, CWC22, CXCL12, CXXC5, CYB561A3, CYP19A1, CYP1B1, CYP26B1, CYP27C1, CYP2S1, CYP3A5, CYP4F22, CYRIA, CYTIP, D2HGDH, DAPK1, DARS1, DBH, DBP, DCLK1, DDIT4, DDIT4L, DDR2, DDX17, DDX39B, DDX41, DEDD, DENND4C, DEPTOR, DESI2, DGAT2, DGKA, DHRS3, DHRS9, DIO2, DIP2A, DIP2C, DISP1, DLL1, DMKN, DMTN, DNAAF11, DNAJC12, DNAJC17, DNAJC5B, DNALI1, DNPEP, DPEP1, DPM3, DPP4, DPY19L4, DPY30, DPYSL4, DRC4, DSC3, DSG3, DSP, DTNA, DTX3, DTX4, DUSP11, DUSP23, DYNC2LI1, EBF1, EBF2, EBPL, ECHDC2, EDN2, EEF1AKMT1, EEF1B2, EEF2K, EEPD1, EFEMP2, EFHD1, EFNA3, EFNA4, EFS, EGFL7, EGLN1, EGLN3, EID1, EIF2B4, EIF3CL, EIF3E, ELANE, ELAPOR2, ELF2, ELOVL3, EML3, ENO1, ENO2, ENOSF1, ENTPD2, ENTREP2, EPB41L5, EPHA3, EPHA5, EPHA6, EPHX1, EPHX2, EPN3, ERCC3, ERCC5, ERMP1, ERVMER34-1, ESM1, ETAA1, EVA1C, EVC, EXOC3, EYA4, F11R, F2R, F2RL2, FAAH, FAH, FAHD2B, FAM110C, FAM117B, FAM131B, FAM13A, FAM162A, FAM167B, FAM180A, FAM193B, FAM219B, FAM241B, FAS, FASTKD1, FAT2, FAT3, FAXDC2, FBLN5, FBN2, FBXL14, FBXL3, FBXO11, FBXO28, FBXO38, FBXO41, FBXO46, FCER1G, FCGRT, FCRLA, FGF13, FGFBP1, FHL1, FIBCD1, FKBP5, FLRT2, FLVCR2, FMO1, FMO2, FNDC11, FNTA, FOXI1, FOXO1, GAA, GAB3, GABPA, GABRQ, GALNT2, GALNT5, GALNT6, GALT, GANC, GAREM1, GASK1A, GATA4, GATAD2B, GBE1, GCNT2, GDF5, GDPD3, GFI1, GFPT2, GGT1, GGT5, GIGYF2, GIPR, GJB2, GJB3, GLDN, GLMP, GLP2R, GLUL, GM2A, GMPR, GNAL, GNPDA2, GOLGA8A, GOLM2, GON4L, GOPC, GPALPP1, GPAT2, GPC1, GPC6, GPD1, GPM6B, GPR146, GPR162, GPR4, GPR87, GPRC5C, GRIN2D, GSDMC, GSDMD, GSPT2, GSR, GSTM2, GSTM4, GTF3C2, GUCY1A1, GUCY2D, GUK1, GYS1, H2AC25, H3-3A, H4C11, HACD4, HADHA, HADHB, HARS2, HCN2, HEATR5B, HELB, HFE, HHEX, HHIPL2, HIBCH, HK2, HLA-A, HLA-DOA, HLA-DPB1, HLA-DRA, HLA-DRB1, HLA-DRB5, HLA-F, HLX, HMCN1, HMG20A, HOMER2, HOXA1, HOXA2, HOXA3, HOXA4, HOXA5, HOXA6, HOXA7, HOXD8, HR, HRCT1, HS1BP3, HS6ST1, HSD11B1, HSD3B7, HTRA3, IAH1, IARS2, ID2, IDH1, IFI16, IFI44, IFITM1, IFITM2, IFNA1, IFNE, IFT172, IGF1R, IGFBP6, IGSF10, IGSF8, IGSF9, IGSF9B, IL11RA, IL13RA2, IL17RC, IL18R1, IL1R1, IL1R2, IL27RA, IL33R, IL36R, IL3RA, IL4R, IL6R, ING5, INSIG2, INSYN1, INTS3, INTS6, INTS6L, IQGAP2, IRX1, IRX2, IRX4, ISL1, ISLR, ITGA10, ITGB2, ITGB4, ITGB6, IZUMO4, JAGN1, JAM3, JMJD7-PLA2G4B, KAZN, KBTBD7, KCND1, KCNE3, KCNE4, KCNH6, KCNJ8, KCNK1, KCNK3, KCNMB4, KCNQ3, KCTD12, KCTD3, KDF1, KDM3A, KDM5C, KIAA0040, KIAA1328, KIDINS220, KIF16B, KIF5A, KIFAP3, KIRREL1, KLHDC8B, KLHDC9, KLHL20, KLHL29, KLHL3, KLHL4, KLK1, KRT14, KRT16, KRT5, KRT6A, KRT6B, KRT75, KRT81, KSR1, LAMA2, LAMA4, LAMA5, LAMC1, LAMC2, LAMTOR2, LANCL1, LAPTM4A, LAPTM5, LBH, LBP, LCA5L, LDAH, LEF1, LEMD1, LEO1, LGALS8, LGR6, LHX1, LIMK2, LIPT1, LMNTD2, LMO3, LMX1B, LPAR6, LPCAT1, LPCAT3, LPCAT4, LPGAT1, LPIN1, LRCH2, LRFN5, LRG1, LRP3, LRP5, LRPAP1, LRRC32, LRRC39, LRRFIP1, LRRK2, LRRN2, LRRN3, LRRTM2, LSP1, LSR, LTAP1, LTBP3, LTBR, LUZP2, LY6E, LYPD1, LYSMD1, MAGED4, MAGED4B, MAL2, MAMDC2, MAML1, MAML3, MAN1A1, MAN2C1, MAOA, MAP2K6, MAP3K12, MAP7D2, MARCHF6, MARCKSL1, MASP1, MAST1, MAT2A, MATCAP1, MCTP2, MDM4, MEIS1, MEIS2, METAP1D, METTL18, MEX3A, MFAP2, MFAP3, MFF, MGAT4A, MGST1, MGST2, MINDY1, MIOS, MIPOL1, MISP3, MLKL, MLLT3, MMD, MMP14, MMP17, MMP28, MMP7, MMP9, MOB3B, MPDZ, MPHOSPH8, MPP7, MPV17, MPZL1, MRC2, MREG, MRFAP1L1, MRI1, MRO, MRPS14, MRPS21, MRPS30, MRPS9, MST1, MTA3, MTCP1, MTERF4, MTMR11, MTSS1, MUC1, MUC7, MXRA8, MYBPH, MYH13, MYH8, MYL2, MYL5, MYO10, MYO7B, MZT2A, MZT2B, N4BP2L1, N4BP2L2, NAB1, NAP1L5, NARF, NAT14, NBEAL2, NBPF12, NCKIPSD, NCSTN, NDRG1, NDRG3, NDUFA10, NDUFAF7, NDUFS2, NEBL, NEDD4, NEFL, NEIL1, NENF, NFATC1, NFATC4, NFE2, NFIA, NHLH1, NHLRC3, NID1, NID2, NIPSNAP3B, NKD2, NMB, NMI, NMNAT2, NNMT, NOB1, NOTCH3, NOTCH4, NOXA1, NPAS3, NPHP1, NPR3, NQO1, NRIP2, NRXN2, NRXN3, NSMCE3, NTNG1, NUP210, NYAP1, NYNRIN, OAZ3, OBSCN, OBSL1, ODR4, OLFM4, OLFML2B, OPLAH, OR7A5, OR7C1, ORC4, OSBPL5, OSMR, OTUD7A, OTUD7B, OTULIN, OVCH1, OXSM, P2RY11, P3H2, P4HA3, PAK6, PANX2, PAPOLG, PAPPA, PAPSS1, PAQR6, PARM1, PARP10, PARP16, PARP6, PARP9, PATJ, PBXIP1, PC, PCBD1, PCBP3, PCDH17, PCDH18, PCDH7, PCDH9, PCDHA10, PCDHGA11, PCDHGA2, PCDHGA5, PCDHGB1, PCDHGB2, PCDHGB3, PCDHGB4, PCDHGB5, PCGF1, PCOLCE2, PCYOX1, PDCD6, PDE10A, PDE3A, PDE7A, PDE7B, PDGFD, PDK1, PDSS2, PDZD2, PDZRN3, PELI2, PEX11A, PEX13, PEX19, PFKM, PGAP1, PGGHG, PGK1, PGM1, PHF14, PHLDA3, PHYKPL, PI4KB, PIAS1, PID1, PIGB, PIGC, PIK3C2B, PIK3R1, PIP5KL1, PIR, PKDCC, PKP1, PKP3, PLA2R1, PLAC9, PLCH2, PLCL1, PLD2, PLEKHA4, PLEKHG5, PLIN1, PLIN4, PLPP2, PLPP3, PLXDC1, PLXND1, PMF1-BGLAP, PML, PMVK, PNISR, PNMA2, POFUT4, POGK, POGLUT2, POGZ, POLM, POSTN, POU3F3, POU5F1, PPARG, PPFIA4, PPIL3, PPL, PPP1CB, PPP1R1C, PPP4R3B, PRDX2, PRKCD, PRKX, PROM2, PROS1, PRR15, PRR33, PRR36, PRSS8, PRUNE1, PRXL2A, PSMB4, PSMB8, PTGFRN, PTGIR, PTGS1, PTMA, PTPN18, PTPRD, PTPRU, PTPRZ1, PUS10, QRFPR, R3HCC1, RAB13, RAB20, RAB31, RAB38, RAB3D, RAB3GAP2, RAB7B, RABL2A, RACK1, RAMP1, RAMP2, RASA3, RASGRP2, RASL10B, RASL11B, RASSF4, RBM26, RBM34, RBM4, RBM43, RBM5, RBP4, RBP5, RBPMS, RCBTB2, RCN3, RCOR2, RCOR3, RDH16, RDH8, RERG, RETREG2, RETSAT, REV1, RFTN1, RFX3, RGL1, RGS11, RHO, RHOU, RHOV, RHPN1, RICTOR, RIMS3, RIPK4, RMDN2, RNASE4, RNF122, RNF149, RNF187, RNFT1, RNPEPL1, ROBO1, ROGDI, ROPN1L, ROR2, RORC, ROS1, RPEL1, RPL21, RPL31, RPL37, RPL37A, RPL7, RPL8, RPRD2, RPS14, RPS27A, RPS7, RPUSD4, RSRP1, RTKN, RTN1, RTN4RL1, RUFY1, RUNX3, RXRA, S100A14, S100A2, S100A3, S100A8, S100A9, S1PR5, SACK1A, SACK1F, SACK1H, SALL2, SAMSN1, SBSN, SCARB1, SCN1A, SCN5A, SCNN1A, SCNN1B, SCNN1G, SCRN3, SDHA, SDHC, SEC11A, SEC14L2, SEC31B, SEC63, SECTM1, SEL1L3, SELENOP, SEMA3C, SEMA3F, SEMA3G, SEMA4B, SEMA4C, SEMA4G, SEMA5B, SEMA6D, SEPTIN10, SEPTIN4, SERPINA1, SERPINA5, SERPINF2, SERPING1, SESTD1, SETDB1, SF3B1, SFRP2, SFXN3, SFXN5, SGCD, SGPP2, SH2D3C, SH3BP2, SH3PXD2A, SH3RF3, SH3TC1, SH3YL1, SHARPIN, SHC1, SHF, SHISA7, SHISAL1, SHROOM4, SIGIRR, SIX2, SKAP2, SLAMF8, SLC12A6, SLC12A7, SLC13A3, SLC15A4, SLC16A4, SLC19A3, SLC1A1, SLC24A3, SLC25A12, SLC29A4, SLC2A14, SLC2A5, SLC2A9, SLC37A1, SLC37A2, SLC39A1, SLC39A4, SLC67A2, SLC6A6, SLC7A14, SLC7A5, SLC9A3, SLC9A9, SLFN13, SLITRK1, SLITRK5, SLITRK6, SLPI, SMARCA1, SMARCA2, SMARCD3, SMG7, SMPDL3B, SNAP23, SNAP47, SNCAIP, SNED1, SNX3, SNX33, SOCS2, SORBS2, SORD, SOX13, SOX18, SOX4, SOX5, SP140L, SPAAR, SPAG4, SPAST, SPATA24, SPEF2, SPOCK1, SPRY1, SPTSSA, SQOR, SRPX, SSC5D, SSR2, ST6GAL1, ST6GALNAC4, STARD13, STING1, STK36, STOM, STOX2, STRA6, STX6, STXBP5, SUCLG1, SULF2, SULT1B1, SUPT7L, SV2A, SVIL, SYNDIG1, SYT7, SYT8, SYTL1, TADA1, TAF7, TANK, TARS3, TBC1D8, TBCE, TBX18, TBXA2R, TBXAS1, TC2N, TCAF2, TCF25, TCF4, TCF7, TCIRG1, TDO2, TDRD3, TEF, TENM1, TENM4, TFCP2L1, TGFB3, TGFBI, TGFBR3, TGOLN2, THADA, THBS2, THBS3, THEM4, THEMIS2, THRB, THY1, TIA1, TIGD1, TIMD4, TIMP1, TIMP3, TIPE3, TKT, TLE2, TLE3, TLE6, TLL1, TLR2, TLR3, TLR6, TMBIM1, TMCO1, TMCO4, TMCO6, TMEM100, TMEM119, TMEM131, TMEM139, TMEM144, TMEM17, TMEM18, TMEM198, TMEM217, TMEM25, TMEM26, TMEM268, TMEM37, TMEM43, TMEM69, TMEM79, TMEM87A, TMEM9, TMEM98, TMPRSS15, TMSB10, TMT1A, TMTC2, TMTC4, TNFAIP2, TNFAIP6, TNFRSF1A, TNFRSF25, TNFSF10, TNFSF13, TNFSF13B, TNFSF14, TNIK, TNK2, TNS1, TOMM20, TOR1AIP1, TOR1AIP2, TP53I3, TP63, TP73, TPCN2, TPM2, TRABD2A, TRAF3IP2, TRAM1L1, TRIB2, TRIM13, TRIM22, TRIM29, TRIM46, TRIM5, TRIM52, TRIM54, TRIM6, TRIM74, TRMT11, TRMT61B, TRPA1, TRPS1, TSHZ1, TSHZ2, TSKU, TSPAN11, TSPAN15, TSPAN18, TSTD1, TTC21B, TTYH1, TUBA3D, TUSC1, TWF2, TWIST2, UBAC2, UBAP1L, UBE2Q1, UBE2QL1, UBE2R2, UBXN2B, UBXN4, UFC1, UNC45A, UNC50, UNC93B1, USP25, USPL1, VAMP8, VARS2, VCAN, VEGFB, VIPR1, VIT, VLDLR, VPS11, VPS28, VPS72, VWA8, WDR12, WDR33, WDR35, WDR54, WDR93, WNT6, WSCD1, XAF1, XKR3, XPR1, XYLT1, YBEY, YIPF4, YPEL4, YY1AP1, ZBTB7B, ZC3H8, ZDHHC21, ZFP37, ZFYVE28, ZMYM2, ZNF184, ZNF221, ZNF251, ZNF264, ZNF300, ZNF302, ZNF32, ZNF385B, ZNF395, ZNF423, ZNF467, ZNF483, ZNF512, ZNF566, ZNF596, ZNF606, ZNF622, ZNF638, ZNF671, ZNF687, ZNF692, ZNF7, ZNF713, ZNF718, ZNF783, ZNF814, ZNF830, ZNF84, ZNF91, ZP1, ZSCAN2
